Source: Rummagene, which extracts columns of genes from supplementary tables. Genes are given as human symbols even where the study used another organism, and not in the table's order.

Genes (6): SLC17A8, USH1C, CLRN1, TMC1, GJB2, OTOF
Column: fnins-16-867453.nxml--Locus_Syndrome
Caption: treated by traditional pharmacotherapy, gene therapies are being developed and tested in mouse models (**Table 1**)  A list of genetic SNHL animal studies discussed in this reviewDFNA25DFNB9DFNB7/11DFNA36DFNB1DFNA3DFNB12, USH1DUSH3AUSH1C

Paper: PMC9170894
